Paper: PMC7862059
Source: Rummagene, which extracts columns of genes from supplementary tables. Genes are given as human symbols even where the study used another organism, and not in the table's order.

Column: 41388_2020_1576_MOESM2_ESM.docx-2-FAP
Caption: evaluating the expression of other fibroblast markers such as TE-7, Caveolin-1 (CAV1), α-SMA, and **S1**  Supplementary tables
Genes (13): COL1A1, COL1A2, COL3A1, COL6A1, COL6A2, COL6A3, CXCL14, DCN, DPT, ISLR, LUM, PODN, THY1

Column: 41388_2020_1576_MOESM2_ESM.docx-2-MFAP5
Caption: evaluating the expression of other fibroblast markers such as TE-7, Caveolin-1 (CAV1), α-SMA, and **S1**  Supplementary tables
Genes (12): AOX1, CA12, FBLN1, IGFBP6, LPAR1, PDGFRB, SPOCK1, SULF1, SVEP1, TAGLN, THBS2, TPM2

Column: 41388_2020_1576_MOESM2_ESM.docx-2-IGF2
Caption: evaluating the expression of other fibroblast markers such as TE-7, Caveolin-1 (CAV1), α-SMA, and **S1**  Supplementary tables
Genes (13): C1S, CLDN11, CPE, CRISPLD2, CYP1B1, F3, GFPT2, LOX, MFAP4, OLFML3, PDGFRA, PTGIS, SERPINF1

Column: 41388_2020_1576_MOESM2_ESM.docx-2-C1R
Caption: evaluating the expression of other fibroblast markers such as TE-7, Caveolin-1 (CAV1), α-SMA, and **S1**  Supplementary tables
Genes (13): ANTXR1, C3, CCDC80, CKAP4, CPXM1, CYBRD1, FBN1, IGFBP5, MGST1, MMP2, PALLD, PAPSS2, PRELP

Column: 41388_2020_1576_MOESM2_ESM.docx-2-MXRA8
Caption: evaluating the expression of other fibroblast markers such as TE-7, Caveolin-1 (CAV1), α-SMA, and **S1**  Supplementary tables
Genes (13): ADAM33, AMOTL2, COL14A1, LTBP2, MSC, NID2, PCOLCE, PDGFRL, PRRX1, RCN3, SCARA3, TPST1, VASN

Column: 41388_2020_1576_MOESM2_ESM.docx-2-PCSK5
Caption: evaluating the expression of other fibroblast markers such as TE-7, Caveolin-1 (CAV1), α-SMA, and **S1**  Supplementary tables
Genes (7): CCN2, CXCL12, ELN, FHL2, OLFML2B, PLAC9, RARRES2

Column: 41388_2020_1576_MOESM2_ESM.docx-3-Gene
Caption: evaluating the expression of other fibroblast markers such as TE-7, Caveolin-1 (CAV1), α-SMA, and **S1**  Supplementary tables
Genes (7): CXCL2, CXCR4, HPRT1, IL1B, RBPJ, TGFB1, TP53
